Paper: PMC4559920
Gene lists read by software from the paper's tables and supplementary files (Rummagene). Names were converted to human gene symbols, whatever the organism studied; row order is not kept.

Column: 12931_2015_Article_268.nxml--Unnamed_0; 12931_2015_Article_268.nxml--Gene
Caption: The gene expression values of the genes CCL2, CCL**4**  Gene expression values from bronchial brushes. Data are log transformed of fluorescent intensityCCL2CCL4CCL5CXCL1CXCL8CXCL9CXCL10IL-1βIL-6MMP-8MMP-9VEGF
Genes (11): MMP8, CXCL1, CCL2, IL6, CCL4, CXCL10, CXCL9, CCL5, CXCL8, MMP9, VEGFA
